Paper: PMC7998259
Gene lists read by software from the paper's tables and supplementary files (Rummagene). Names were converted to human gene symbols, whatever the organism studied; row order is not kept.

Column: biomolecules-11-00390.nxml--MMPs
Caption: subsets of MMPs implicated in inflammatory and fibrotic lung disorders can be found in **Table 1**  Dysregulation of MMPs in inflammatory and fibrotic lung disorders ([15,16,17,18,26,30,31,32,33,34,35,36,37] and citations therein)MMP-1MMP-2MMP-3MMP-7MMP-8MMP-9MMP-12MMP-14MMPsubsets
Genes (7): MMP12, MMP14, MMP2, MMP3, MMP7, MMP8, MMP9
